Gene lists read by software from the paper's tables and supplementary files (Rummagene). Names were converted to human gene symbols, whatever the organism studied; row order is not kept.

Genes (12): ABCA10, ABCA2, ABCA3, ABCB11, ABCB4, ABCC11, ABCC6, CHRM3, NR1H4, SLC12A3, SLCO1A2, SLCO1B1
Column: Table1.DOCX-0-Gene
Caption: Click here for additional data file

Genes (72): ABCA1, ABCA10, ABCA12, ABCA13, ABCA2, ABCA3, ABCA4, ABCA5, ABCA6, ABCA7, ABCA8, ABCA9, ABCB1, ABCB10, ABCB11, ABCB4, ABCB5, ABCB6, ABCB7, ABCB8, ABCB9, ABCC1, ABCC10, ABCC11, ABCC12, ABCC2, ABCC3, ABCC4, ABCC5, ABCC6, ABCC8, ABCC9, ABCD1, ABCD2, ABCD3, ABCD4, ABCE1, ABCF2, ABCG1, ABCG2, ABCG5, ABCG8, AHR, ATP8B1, CHRM3, CHRM4, CHRM5, GPBAR1, NR0B2, NR1H2, NR1H4, PPARA, PPARD, RXRA, S1PR2, SLC10A1, SLC10A2, SLC12A3, SLC51A, SLCO1A2, SLCO1B1, SLCO1B3, SLCO1C1, SLCO2A1, SLCO2B1, SLCO3A1, SLCO4A1, SLCO4C1, SLCO5A1, SLCO6A1, TJP2, VDR
Column: Table3.XLSX-Sheet1-Unnamed_1
Caption: Click here for additional data file

Genes (81): ABCA1, ABCA10, ABCA12, ABCA13, ABCA2, ABCA3, ABCA4, ABCA5, ABCA6, ABCA7, ABCA8, ABCA9, ABCB1, ABCB10, ABCB11, ABCB4, ABCB5, ABCB6, ABCB7, ABCB8, ABCB9, ABCC1, ABCC10, ABCC11, ABCC12, ABCC2, ABCC3, ABCC4, ABCC5, ABCC6, ABCC8, ABCC9, ABCD1, ABCD2, ABCD3, ABCD4, ABCE1, ABCF2, ABCF3, ABCG1, ABCG2, ABCG4, ABCG5, ABCG8, AHR, ATP8B1, CHRM1, CHRM2, CHRM3, CHRM4, CHRM5, GPBAR1, NR1H2, NR1H3, NR1H4, NR1I2, NR1I3, PPARA, PPARD, PPARG, RXRA, RXRG, S1PR2, SLC10A1, SLC10A2, SLC12A3, SLC51A, SLC51B, SLCO1A2, SLCO1B1, SLCO1B3, SLCO1C1, SLCO2A1, SLCO2B1, SLCO3A1, SLCO4A1, SLCO4C1, SLCO5A1, SLCO6A1, TJP2, VDR
Column: Table2.DOCX-0-Gene_Name
Caption: Click here for additional data file

Genes (47): ABCA10, ABCA12, ABCA2, ABCA3, ABCA4, ABCA5, ABCA6, ABCA7, ABCA9, ABCB10, ABCB5, ABCB7, ABCB8, ABCB9, ABCC12, ABCC3, ABCC4, ABCC5, ABCD1, ABCD2, ABCD4, ABCE1, ABCF2, ABCF3, ABCG1, ABCG2, ABCG4, ABCG8, CHRM2, CHRM3, CHRM4, CHRM5, GPBAR1, NR0B2, NR1H4, NR1I2, PPARA, PPARD, PPARG, RXRA, RXRG, S1PR2, SLC10A1, SLC12A3, SLC51A, TJP2, VDR
Column: Table2.DOCX-0-Previous_Symbols_Aliases
Caption: Click here for additional data file

Paper: PMC9421141
